Paper: PMC12048516
Source: Rummagene, which extracts columns of genes from supplementary tables. Genes are given as human symbols even where the study used another organism, and not in the table's order.

Column: 41408_2025_1293_MOESM1_ESM.docx-1-ABL1
Genes (13): CSF3R DNMT3A ASXL1 CDKN2A CTCF ASXL2 BCORL1 BRAF BCOR CBL ETNK1 CALR CEBPA

Column: 41408_2025_1293_MOESM1_ESM.docx-1-ETV6
Genes (13): JAK2 FAT1 IDH1 HRAS GATA2 FLT3 GATA1 JAK3 JAK1 IDH2 EZH2 IKZF1 FBXW7

Column: 41408_2025_1293_MOESM1_ESM.docx-1-KDM6A
Genes (13): PDGFRA PPM1D NF1 PHF6 PIGA RUNX1 PTPN11 NPM1 KIT KRAS MPL RAD21 NRAS

Column: 41408_2025_1293_MOESM1_ESM.docx-1-SETBP1
Genes (11): SRSF2 SF3B1 SMC3 WT1 SMC1A STAG2 SH2B3 ZRSR2 TP53 TET2 U2AF1
